Paper: PMC12339172
Gene lists read by software from the paper's tables and supplementary files (Rummagene). Names were converted to human gene symbols, whatever the organism studied; row order is not kept.

Column: AD-16-5-3112-s.pdf-1-GENE
Genes (12): ACTA2, ACTB, ASS1, COL1A1, CPS1, GLS, GLS2, GLUL, MMP12, MMP2, MMP9, TIMP1
